Source: Rummagene, which extracts columns of genes from supplementary tables. Genes are given as human symbols even where the study used another organism, and not in the table's order.

Genes (9): TMC1 TMPRSS3 TMIE MYO15A MSRB3 BSND GJB2 HGF SLC26A4
Column: pone.0100146.s002.doc-0-Mutated_Gene
Caption: All families in this study were consanguineous (**Table S1**)  Characteristics of 30 Pakistani families diagnosed with autosomal recessive non-syndromic hearing loss (ARNSHL). (DOC)  Click here for additional data file

Paper: PMC4065008
